Paper: PMC10702330
Source: Rummagene, which extracts columns of genes from supplementary tables. Genes are given as human symbols even where the study used another organism, and not in the table's order.

Column: peerj-11-16608-s007.docx-0-gene
Caption: 29 characterized genes from MEGENA analysis  Click here for additional data file
Genes (29): OR9A4, CMKLR2, NFASC, BMP7, DSC3, SLC35A1, MYO5B, LYLDT1, PKHD1L1, EGR1, CRIPT, PTGS2, NFKBIZ, LRRC7, FOS, CLDN1, FOSB, RNF14, BTF3L4, PRCP, KLHL4, IFI30, PLRG1, NIPSNAP3A, RAB39B, RAP1B, UCHL5, GLB1, TMEM106B

Column: peerj-11-16608-s008.docx-0-Gene
Caption: RiskScore coefficients and formulas for each gene  Click here for additional data file
Genes (7): RAB39B, LYLDT1, MYO5B, CMKLR2, OR9A4, KLHL4, FOS
